Source: Rummagene, which extracts columns of genes from supplementary tables. Genes are given as human symbols even where the study used another organism, and not in the table's order.

Genes (1133): AADAT, AARS2, AASS, ABAT, ABCA9, ABCB10, ABCB6, ABCB7, ABCB8, ABCD1, ABCD2, ABCD3, ABHD10, ABHD11, ACAA1, ACAA2, ACACA, ACACB, ACAD10, ACAD11, ACAD8, ACAD9, ACADL, ACADM, ACADS, ACADSB, ACADVL, ACAT1, ACCS, ACLY, ACO2, ACOD1, ACOT11, ACOT13, ACOT2, ACOT7, ACOT9, ACP6, ACSF2, ACSF3, ACSL1, ACSL6, ACSM1, ACSM2A, ACSM2B, ACSM3, ACSM4, ACSM5, ACSS1, ACSS3, ADCK1, ADCK2, ADCK5, ADCY10, ADHFE1, AFG1L, AFG3L2, AGK, AGMAT, AGPAT4, AGPAT5, AGXT, AGXT2, AHCYL1, AIFM1, AIFM2, AIFM3, AK2, AK3, AK4, AKAP1, AKAP10, AKR1B10, AKR7A2, ALAS1, ALAS2, ALDH18A1, ALDH1B1, ALDH1L1, ALDH1L2, ALDH2, ALDH3A2, ALDH4A1, ALDH5A1, ALDH6A1, ALDH7A1, ALDH9A1, ALKBH1, ALKBH7, AMACR, AMT, ANGEL2, ANTKMT, APEX1, APOO, APOOL, ARF5, ARG2, ARL2, ARMC10, ARMCX1, ARMCX2, ARMCX3, ARMCX6, ASPNAT, ATAD1, ATAD3A, ATAD3B, ATP23, ATP5F1A, ATP5F1B, ATP5F1C, ATP5F1D, ATP5F1E, ATP5IF1, ATP5MC1, ATP5MC2, ATP5MC3, ATP5ME, ATP5MF, ATP5MF-PTCD1, ATP5MG, ATP5MJ, ATP5MK, ATP5PB, ATP5PD, ATP5PF, ATP5PO, ATPAF1, ATPAF2, ATPSCKMT, AUH, AURKAIP1, BAD, BAK1, BAX, BBC3, BCAT2, BCKDHA, BCKDHB, BCKDK, BCL2, BCL2A1, BCL2L1, BCL2L10, BCL2L11, BCL2L13, BCL2L2, BCO2, BCS1L, BDH1, BID, BIK, BLOC1S1, BNIP3, BNIP3L, BOK, BOLA1, BOLA3, BPHL, C15orf61, C1QBP, C2orf69, C5orf63, C6orf136, C8orf82, CA5A, CA5B, CARS2, CASP3, CASP8, CASP9, CAT, CBR3, CBR4, CCDC127, CCDC51, CCDC90B, CDK5RAP1, CEP89, CHCHD1, CHCHD10, CHCHD2, CHCHD3, CHCHD4, CHCHD5, CHCHD6, CHCHD7, CHDH, CHPT1, CISD1, CISD3, CKMT1A, CKMT1B, CKMT2, CLPB, CLPP, CLPX, CLYBL, CMC1, CMC2, CMC4, CMPK2, COA1, COA3, COA4, COA5, COA6, COA7, COA8, COASY, COMT, COMTD1, COQ10A, COQ10B, COQ2, COQ3, COQ4, COQ5, COQ6, COQ7, COQ8A, COQ8B, COQ9, COX10, COX11, COX14, COX15, COX16, COX17, COX18, COX19, COX20, COX4I1, COX4I2, COX5A, COX5B, COX6A1, COX6A2, COX6B1, COX6B2, COX6C, COX7A1, COX7A2, COX7A2L, COX7B, COX7B2, COX7C, COX8A, COX8C, COXFA4, COXFA4L3, CPOX, CPS1, CPT1A, CPT1B, CPT1C, CPT2, CRAT, CRLS1, CROT, CRY1, CRYZ, CS, CSKMT, CYB5B, CYB5R3, CYC1, CYCS, CYP11A1, CYP11B1, CYP11B2, CYP24A1, CYP27A1, CYP27B1, D2HGDH, DAP3, DARS2, DBI, DBT, DCAKD, DCXR, DDX28, DECR1, DELE1, DGLUCY, DGUOK, DHODH, DHRS1, DHRS2, DHRS4, DHRS7B, DHTKD1, DHX30, DIABLO, DLAT, DLD, DLST, DMAC1, DMAC2, DMAC2L, DMGDH, DMPK, DNA2, DNAJA3, DNAJC11, DNAJC15, DNAJC19, DNAJC28, DNAJC30, DNAJC4, DNLZ, DNM1L, DTYMK, DUS2, DUT, EARS2, ECH1, ECHDC1, ECHDC2, ECHDC3, ECHS1, ECI1, ECI2, ECSIT, EFHD1, EHHADH, ELAC2, ENDOG, EPHX2, ERAL1, ETFA, ETFB, ETFBKMT, ETFDH, ETFRF1, ETHE1, EXD2, EXOG, FABP1, FAHD1, FAHD2A, FAM162A, FAM185A, FARS2, FASN, FASTK, FASTKD1, FASTKD2, FASTKD3, FASTKD4, FASTKD5, FBXL4, FDPS, FDX1, FDX2, FDXR, FECH, FH, FHIT, FIS1, FKBP10, FKBP8, FLAD1, FMC1, FOXRED1, FPGS, FTH1, FTMT, FUNDC1, FUNDC2, FXN, GADD45GIP1, GARS1, GATB, GATC, GATD3, GATM, GCAT, GCDH, GCSH, GDAP1, GFER, GFM1, GFM2, GHITM, GLDC, GLOD4, GLRX2, GLRX5, GLS, GLS2, GLUD1, GLUD2, GLYAT, GLYCTK, GOLPH3, GOT2, GPAM, GPAT2, GPD2, GPT2, GPX1, GPX4, GRHPR, GRPEL1, GRPEL2, GRSF1, GSR, GSTK1, GSTZ1, GTPBP10, GTPBP3, GTPBP6, GUF1, GUK1, HADH, HADHA, HADHB, HAGH, HAO2, HARS2, HCCS, HDHD3, HDHD5, HEBP1, HEMK1, HIBADH, HIBCH, HIGD1A, HIGD2A, HINT1, HINT2, HINT3, HMGCL, HMGCS2, HOGA1, HPDL, HSCB, HSD17B10, HSD17B4, HSD17B8, HSDL1, HSDL2, HSPA9, HSPD1, HSPE1, HTATIP2, HTD2, HTRA2, IARS2, IBA57, IDE, IDH2, IDH3A, IDH3B, IDH3G, IDI1, IFI27, IMMP1L, IMMP2L, IMMT, ISCA1, ISCA2, ISCU, ISOC2, IVD, KARS1, KGD4, KMO, KYAT3, L2HGDH, LACTB, LACTB2, LAP3, LARS2, LDHAL6B, LDHB, LDHD, LETM1, LETM2, LETMD1, LIAS, LIG3, LIPT1, LIPT2, LONP1, LRPPRC, LYPLA1, LYPLAL1, LYRM1, LYRM2, LYRM4, LYRM7, LYRM9, MACROD1, MAIP1, MALSU1, MAOA, MAOB, MARCHF5, MARS2, MAVS, MCAT, MCCC1, MCCC2, MCCD1, MCEE, MCL1, MCRIP2, MCU, MCUB, MCUR1, MDH2, ME2, ME3, MECR, METAP1D, METTL15, METTL17, METTL4, METTL5, METTL8, MFF, MFN1, MFN2, MGARP, MGME1, MGST1, MGST3, MICOS10, MICOS13, MICU1, MICU2, MICU3, MIEF1, MIEF2, MIGA1, MIGA2, MIMS1, MIMS2, MIPEP, MISO1, MIX23, MLYCD, MMAA, MMAB, MMADHC, MMUT, MOCS1, MPC1, MPC1L, MPC2, MPST, MPV17, MPV17L, MPV17L2, MRM1, MRM2, MRM3, MRPL1, MRPL10, MRPL11, MRPL12, MRPL13, MRPL14, MRPL15, MRPL16, MRPL17, MRPL18, MRPL19, MRPL2, MRPL20, MRPL21, MRPL22, MRPL23, MRPL24, MRPL27, MRPL28, MRPL3, MRPL30, MRPL32, MRPL33, MRPL34, MRPL35, MRPL36, MRPL37, MRPL38, MRPL39, MRPL4, MRPL40, MRPL41, MRPL42, MRPL43, MRPL44, MRPL45, MRPL46, MRPL47, MRPL48, MRPL49, MRPL50, MRPL51, MRPL52, MRPL53, MRPL54, MRPL55, MRPL57, MRPL58, MRPL9, MRPS10, MRPS11, MRPS12, MRPS14, MRPS15, MRPS16, MRPS17, MRPS18A, MRPS18B, MRPS18C, MRPS2, MRPS21, MRPS22, MRPS23, MRPS24, MRPS25, MRPS26, MRPS27, MRPS28, MRPS30, MRPS31, MRPS33, MRPS34, MRPS35, MRPS5, MRPS6, MRPS7, MRPS9, MRRF, MRS2, MSRA, MSRB2, MSRB3, MT-ATP6, MT-ATP8, MT-CO1, MT-CO2, MT-CO3, MT-CYB, MT-ND1, MT-ND2, MT-ND3, MT-ND4, MT-ND4L, MT-ND5, MT-ND6, MTARC1, MTARC2, MTCH1, MTCH2, MTERF1, MTERF2, MTERF3, MTERF4, MTFMT, MTFP1, MTFR1, MTFR1L, MTFR2, MTG1, MTG2, MTHFD1L, MTHFD2, MTHFD2L, MTHFS, MTIF2, MTIF3, MTO1, MTPAP, MTRES1, MTRF1, MTRF1L, MTRFR, MTX1, MTX2, MTX3, MUL1, MUTYH, MYG1, MYO19, NADK2, NAGS, NARS2, NAXD, NAXE, NBR1, NDUFA1, NDUFA10, NDUFA11, NDUFA12, NDUFA13, NDUFA2, NDUFA3, NDUFA5, NDUFA6, NDUFA7, NDUFA8, NDUFA9, NDUFAB1, NDUFAF1, NDUFAF2, NDUFAF3, NDUFAF4, NDUFAF5, NDUFAF6, NDUFAF7, NDUFAF8, NDUFB1, NDUFB10, NDUFB11, NDUFB2, NDUFB3, NDUFB4, NDUFB5, NDUFB6, NDUFB7, NDUFB8, NDUFB9, NDUFC1, NDUFC2, NDUFS1, NDUFS2, NDUFS3, NDUFS4, NDUFS5, NDUFS6, NDUFS7, NDUFS8, NDUFV1, NDUFV2, NDUFV3, NEU4, NFS1, NFU1, NGRN, NIF3L1, NIPSNAP1, NIPSNAP2, NIPSNAP3A, NIPSNAP3B, NIT1, NIT2, NLN, NLRX1, NME3, NME4, NME6, NMNAT3, NNT, NOA1, NOCT, NRDC, NSUN2, NSUN3, NSUN4, NT5DC2, NT5DC3, NT5M, NTHL1, NUBPL, NUDT13, NUDT19, NUDT2, NUDT5, NUDT6, NUDT8, NUDT9, OAT, OCIAD1, OCIAD2, OGDH, OGDHL, OGG1, OMA1, OPA1, OPA3, OSBPL1A, OSGEPL1, OTC, OXA1L, OXCT1, OXCT2, OXLD1, OXNAD1, OXR1, OXSM, PABPC5, PAICS, PAM16, PANK2, PARK7, PARL, PARS2, PC, PCBD2, PCCA, PCCB, PCK2, PDE12, PDE2A, PDF, PDHA1, PDHA2, PDHB, PDHX, PDK1, PDK2, PDK3, PDK4, PDP1, PDP2, PDPR, PDSS1, PDSS2, PET100, PET117, PEX11B, PGAM5, PGS1, PHB1, PHB2, PHYH, PICK1, PIF1, PIGBOS1, PINK1, PISD, PITRM1, PLD6, PLGRKT, PLPBP, PLSCR3, PMAIP1, PMPCA, PMPCB, PNKD, PNPLA8, PNPO, PNPT1, POLB, POLDIP2, POLG, POLG2, POLQ, POLRMT, PPA2, PPIF, PPM1K, PPOX, PPTC7, PRDX2, PRDX3, PRDX4, PRDX5, PRDX6, PRELID1, PRELID2, PRELID3A, PRELID3B, PREPL, PRIMPOL, PRKACA, PRKN, PRODH, PRODH2, PRORP, PRSS35, PRXL2A, PTCD1, PTCD2, PTCD3, PTGES2, PTGR3, PTPMT1, PTRH1, PTRH2, PUS1, PUSL1, PXMP2, PXMP4, PYCR1, PYCR2, PYURF, QDPR, QRSL1, QTRT1, RAB24, RAB5IF, RARS2, RBFA, RCC1L, RDH13, RDH14, RECQL4, REXO2, RFK, RHOT1, RHOT2, RIDA, RMDN1, RMDN3, RMND1, RNASEH1, ROMO1, RPIA, RPUSD3, RPUSD4, RSAD1, RTL10, RTN4IP1, SAMM50, SARDH, SARS2, SCO1, SCO2, SCP2, SDHA, SDHAF1, SDHAF2, SDHAF3, SDHAF4, SDHB, SDHC, SDHD, SDR39U1, SDSL, SELENOO, SEPTIN4, SERAC1, SERHL2, SETD9, SFXN1, SFXN2, SFXN3, SFXN4, SFXN5, SHMT2, SIRT3, SIRT4, SIRT5, SLC25A1, SLC25A10, SLC25A11, SLC25A12, SLC25A13, SLC25A14, SLC25A15, SLC25A16, SLC25A18, SLC25A19, SLC25A20, SLC25A21, SLC25A22, SLC25A23, SLC25A24, SLC25A25, SLC25A26, SLC25A27, SLC25A28, SLC25A29, SLC25A3, SLC25A30, SLC25A31, SLC25A32, SLC25A33, SLC25A34, SLC25A35, SLC25A36, SLC25A37, SLC25A38, SLC25A39, SLC25A4, SLC25A40, SLC25A41, SLC25A42, SLC25A43, SLC25A44, SLC25A45, SLC25A46, SLC25A47, SLC25A48, SLC25A5, SLC25A51, SLC25A52, SLC25A53, SLC25A6, SLC30A9, SLC8B1, SLIRP, SMDT1, SMIM20, SMIM8, SNAP29, SND1, SOD1, SOD2, SPATA19, SPATA20, SPG7, SPHK2, SPHKAP, SPIRE1, SPR, SPRYD4, SPTLC2, SQOR, SSBP1, STAR, STARD7, STOM, STOML2, STX17, STYXL1, SUCLA2, SUCLG1, SUCLG2, SUGCT, SUOX, SUPV3L1, SURF1, SYNJ2BP, TACO1, TAMM41, TARS2, TCAIM, TDRKH, TEFM, TFAM, TFB1M, TFB2M, THEM4, THEM5, THG1L, THNSL1, TIMCC, TIMM10, TIMM10B, TIMM13, TIMM17A, TIMM17B, TIMM21, TIMM22, TIMM23, TIMM29, TIMM44, TIMM50, TIMM8A, TIMM8B, TIMM9, TIMMDC1, TK2, TMEM11, TMEM126A, TMEM126B, TMEM143, TMEM14C, TMEM177, TMEM186, TMEM205, TMEM65, TMEM70, TMLHE, TOMM20, TOMM20L, TOMM22, TOMM34, TOMM40, TOMM40L, TOMM5, TOMM6, TOMM7, TOMM70, TOP1MT, TOP3A, TRAP1, TRIAP1, TRIT1, TRMT1, TRMT10C, TRMT2B, TRMT5, TRMT61B, TRMU, TRNT1, TRUB2, TSFM, TSPO, TST, TSTD1, TTC19, TUFM, TWNK, TXN2, TXNRD1, TXNRD2, UCP1, UCP2, UCP3, UNG, UQCC1, UQCC2, UQCC3, UQCC4, UQCR10, UQCR11, UQCRB, UQCRC1, UQCRC2, UQCRFS1, UQCRH, UQCRQ, USP30, VARS2, VDAC1, VDAC2, VDAC3, VPS13D, VWA8, WARS2, XPNPEP3, YARS2, YBEY, YME1L1, YRDC
Column: 41598_2025_11097_MOESM5_ESM.xlsx-A_Human_MitoCarta3_0-Unnamed_2

Genes (1062): AADAT, AARS2, AASS, ABAT, ABCA9, ABCB10, ABCB6, ABCB7, ABCB8, ABCD1, ABCD2, ABCD3, ABHD10, ABHD11, ACAA1, ACAA2, ACACB, ACAD10, ACAD11, ACAD8, ACAD9, ACADL, ACADM, ACADS, ACADSB, ACADVL, ACAT1, ACCS, ACLY, ACO2, ACOD1, ACOT11, ACOT13, ACOT2, ACOT7, ACOT9, ACP6, ACSF2, ACSF3, ACSL1, ACSL6, ACSM1, ACSM2A, ACSM2B, ACSM3, ACSM4, ACSM5, ACSS1, ACSS3, ADCK1, ADCK2, ADCY10, ADHFE1, AFG1L, AFG3L2, AGMAT, AGPAT4, AGXT, AGXT2, AHCYL1, AIFM1, AIFM2, AIFM3, AK2, AK3, AK4, AKAP1, AKAP10, AKR1B10, AKR7A2, ALAS1, ALAS2, ALDH18A1, ALDH1B1, ALDH1L1, ALDH1L2, ALDH2, ALDH3A2, ALDH4A1, ALDH5A1, ALDH6A1, ALDH7A1, ALDH9A1, ALKBH1, ALKBH7, AMACR, AMT, ANGEL2, ANTKMT, APEX1, APOO, APOOL, ARF5, ARG2, ARL2, ARMCX1, ARMCX2, ARMCX3, ARMCX6, ASPNAT, ATAD3A, ATAD3B, ATP5F1A, ATP5F1B, ATP5F1C, ATP5F1D, ATP5F1E, ATP5MC1, ATP5MC2, ATP5MC3, ATP5ME, ATP5MF, ATP5MF-PTCD1, ATP5MG, ATP5MJ, ATP5MK, ATP5PB, ATP5PD, ATP5PF, ATP5PO, ATPAF1, ATPAF2, ATPSCKMT, AUH, AURKAIP1, BAD, BAK1, BAX, BBC3, BCAT2, BCKDHA, BCKDHB, BCKDK, BCL2, BCL2A1, BCL2L1, BCL2L10, BCL2L11, BCL2L13, BCL2L2, BCO2, BCS1L, BID, BIK, BLOC1S1, BNIP3, BNIP3L, BOK, BOLA1, BOLA3, BPHL, C15orf61, C1QBP, C2orf69, C5orf63, C8orf82, CA5A, CA5B, CARS2, CASP3, CASP8, CASP9, CAT, CBR3, CBR4, CCDC127, CCDC51, CCDC90B, CDK5RAP1, CEP89, CHCHD1, CHCHD2, CHCHD3, CHCHD4, CHCHD5, CHCHD6, CHCHD7, CHDH, CHPT1, CISD1, CKMT1A, CKMT1B, CKMT2, CLPB, CLPP, CLPX, CLYBL, CMC1, CMC2, CMC4, CMPK2, COA1, COA3, COA4, COA5, COA6, COA7, COA8, COASY, COMT, COMTD1, COQ10A, COQ10B, COQ2, COQ3, COQ4, COQ5, COQ6, COQ7, COQ8A, COQ8B, COQ9, COX10, COX11, COX14, COX15, COX16, COX17, COX18, COX19, COX20, COX4I1, COX4I2, COX5A, COX5B, COX6A1, COX6A2, COX6B1, COX6B2, COX6C, COX7A1, COX7A2, COX7A2L, COX7B, COX7B2, COX7C, COX8A, COXFA4, COXFA4L3, CPOX, CPS1, CPT1A, CPT1B, CPT1C, CPT2, CRAT, CRLS1, CROT, CRY1, CRYZ, CS, CSKMT, CYB5B, CYB5R3, CYC1, CYCS, CYP11B1, CYP11B2, CYP24A1, CYP27A1, CYP27B1, D2HGDH, DAP3, DARS2, DBI, DBT, DCAKD, DCXR, DDX28, DECR1, DELE1, DGLUCY, DGUOK, DHODH, DHRS2, DHRS7B, DHTKD1, DHX30, DIABLO, DLAT, DLD, DLST, DMAC1, DMAC2, DMAC2L, DMGDH, DMPK, DNA2, DNAJC11, DNAJC15, DNAJC19, DNAJC30, DNAJC4, DNLZ, DNM1L, DTYMK, DUS2, DUT, EARS2, ECHDC1, ECHDC2, ECHDC3, ECHS1, ECI1, ECI2, ECSIT, EFHD1, EHHADH, ELAC2, ENDOG, EPHX2, ERAL1, ETFA, ETFB, ETFBKMT, ETFDH, ETFRF1, ETHE1, EXD2, EXOG, FABP1, FAHD1, FAHD2A, FAM162A, FAM185A, FARS2, FASN, FASTK, FASTKD1, FASTKD2, FASTKD3, FASTKD4, FASTKD5, FBXL4, FDPS, FDX1, FDX2, FDXR, FECH, FH, FHIT, FIS1, FKBP10, FKBP8, FLAD1, FMC1, FOXRED1, FPGS, FTH1, FTMT, FUNDC1, FUNDC2, FXN, GADD45GIP1, GARS1, GATB, GATC, GATD3, GATM, GCAT, GCDH, GCSH, GDAP1, GFER, GFM1, GFM2, GHITM, GLDC, GLOD4, GLRX2, GLRX5, GLS, GLS2, GLUD1, GLYAT, GLYCTK, GOLPH3, GOT2, GPAM, GPAT2, GPD2, GPT2, GPX1, GPX4, GRHPR, GRPEL1, GRPEL2, GRSF1, GSR, GSTK1, GSTZ1, GTPBP10, GTPBP3, GTPBP6, GUF1, GUK1, HADH, HADHA, HADHB, HAGH, HAO2, HARS2, HCCS, HDHD3, HDHD5, HEBP1, HEMK1, HIBADH, HIBCH, HIGD1A, HIGD2A, HINT1, HINT2, HINT3, HMGCL, HMGCS2, HOGA1, HPDL, HSCB, HSD17B10, HSD17B4, HSDL1, HSDL2, HSPA9, HSPD1, HSPE1, HTATIP2, HTD2, HTRA2, IARS2, IBA57, IDE, IDH2, IDH3A, IDH3B, IDH3G, IDI1, IMMP1L, IMMP2L, IMMT, ISCA1, ISCA2, ISCU, ISOC2, IVD, KARS1, KMO, KYAT3, L2HGDH, LACTB, LACTB2, LAP3, LARS2, LDHAL6B, LDHB, LDHD, LETM1, LETM2, LETMD1, LIAS, LIG3, LIPT1, LIPT2, LONP1, LRPPRC, LYPLA1, LYPLAL1, LYRM1, LYRM2, LYRM4, LYRM7, LYRM9, MACROD1, MAIP1, MALSU1, MAOA, MAOB, MARCHF5, MARS2, MAVS, MCAT, MCCC1, MCEE, MCL1, MCRIP2, MCU, MCUB, MCUR1, MDH2, ME2, ME3, MECR, METAP1D, METTL15, METTL17, METTL4, METTL5, METTL8, MFF, MFN1, MFN2, MGARP, MGME1, MGST1, MGST3, MICOS10, MICOS13, MICU1, MICU2, MICU3, MIEF1, MIGA1, MIGA2, MIMS1, MIMS2, MIPEP, MISO1, MIX23, MLYCD, MMAA, MMAB, MMADHC, MMUT, MOCS1, MPC1, MPC1L, MPC2, MPST, MPV17, MPV17L2, MRM2, MRM3, MRPL1, MRPL10, MRPL11, MRPL12, MRPL13, MRPL14, MRPL15, MRPL16, MRPL17, MRPL18, MRPL19, MRPL2, MRPL20, MRPL21, MRPL22, MRPL24, MRPL27, MRPL28, MRPL3, MRPL30, MRPL32, MRPL33, MRPL34, MRPL35, MRPL36, MRPL37, MRPL38, MRPL39, MRPL4, MRPL40, MRPL41, MRPL42, MRPL43, MRPL44, MRPL46, MRPL47, MRPL48, MRPL49, MRPL50, MRPL51, MRPL52, MRPL53, MRPL54, MRPL55, MRPL57, MRPL58, MRPL9, MRPS10, MRPS11, MRPS14, MRPS15, MRPS16, MRPS17, MRPS18A, MRPS18C, MRPS2, MRPS21, MRPS22, MRPS23, MRPS24, MRPS25, MRPS26, MRPS27, MRPS28, MRPS30, MRPS31, MRPS33, MRPS34, MRPS35, MRPS5, MRPS6, MRPS7, MRPS9, MRRF, MRS2, MSRB2, MSRB3, MTARC1, MTARC2, MTCH1, MTERF1, MTERF2, MTERF3, MTERF4, MTFMT, MTFP1, MTFR1, MTFR1L, MTFR2, MTG1, MTG2, MTHFD1L, MTHFD2, MTHFD2L, MTHFS, MTIF2, MTIF3, MTO1, MTPAP, MTRES1, MTRF1, MTRF1L, MTRFR, MTX1, MTX2, MTX3, MUL1, MUTYH, MYG1, NADK2, NAGS, NARS2, NAXD, NAXE, NBR1, NDUFA1, NDUFA10, NDUFA11, NDUFA12, NDUFA13, NDUFA2, NDUFA5, NDUFA7, NDUFA8, NDUFA9, NDUFAB1, NDUFAF1, NDUFAF2, NDUFAF3, NDUFAF4, NDUFAF5, NDUFAF6, NDUFAF7, NDUFAF8, NDUFB1, NDUFB10, NDUFB11, NDUFB2, NDUFB3, NDUFB4, NDUFB5, NDUFB6, NDUFB7, NDUFB8, NDUFB9, NDUFC1, NDUFC2, NDUFS2, NDUFS4, NDUFS5, NDUFS6, NDUFS7, NDUFS8, NDUFV1, NDUFV2, NDUFV3, NFS1, NFU1, NGRN, NIF3L1, NIPSNAP1, NIPSNAP2, NIPSNAP3A, NIPSNAP3B, NIT1, NIT2, NLN, NLRX1, NME3, NME4, NME6, NMNAT3, NNT, NOA1, NOCT, NRDC, NSUN2, NSUN3, NSUN4, NT5DC2, NT5DC3, NT5M, NTHL1, NUBPL, NUDT13, NUDT19, NUDT2, NUDT5, NUDT6, NUDT8, NUDT9, OAT, OCIAD1, OCIAD2, OGDH, OGDHL, OGG1, OMA1, OPA1, OPA3, OSBPL1A, OSGEPL1, OTC, OXA1L, OXCT1, OXCT2, OXLD1, OXNAD1, OXR1, OXSM, PABPC5, PAICS, PANK2, PARK7, PARS2, PC, PCBD2, PCCA, PCCB, PDE12, PDE2A, PDF, PDHA1, PDHA2, PDHB, PDHX, PDK1, PDK2, PDK3, PDK4, PDP1, PDP2, PDPR, PDSS1, PDSS2, PET100, PET117, PEX11B, PGAM5, PGS1, PHB1, PHB2, PHYH, PICK1, PIF1, PIGBOS1, PINK1, PISD, PITRM1, PLD6, PLGRKT, PLPBP, PMAIP1, PMPCA, PMPCB, PNKD, PNPLA8, PNPO, PNPT1, POLB, POLDIP2, POLG, POLG2, POLQ, POLRMT, PPA2, PPIF, PPM1K, PPOX, PPTC7, PRDX2, PRDX3, PRDX4, PRDX5, PRDX6, PRELID1, PRELID2, PRELID3A, PRELID3B, PREPL, PRIMPOL, PRKN, PRODH, PRODH2, PRORP, PRSS35, PRXL2A, PTCD1, PTCD2, PTCD3, PTGES2, PTGR3, PTRH1, PTRH2, PUS1, PUSL1, PXMP2, PXMP4, PYCR1, PYCR2, PYURF, QDPR, QRSL1, QTRT1, RAB24, RAB5IF, RARS2, RBFA, RCC1L, RDH14, RECQL4, REXO2, RFK, RHOT1, RHOT2, RIDA, RMDN1, RMDN3, RMND1, RNASEH1, ROMO1, RPIA, RPUSD3, RPUSD4, RSAD1, RTL10, RTN4IP1, SAMM50, SARDH, SCO1, SCO2, SCP2, SDHA, SDHAF1, SDHAF2, SDHAF3, SDHAF4, SDHB, SDHC, SDHD, SDR39U1, SDSL, SELENOO, SEPTIN4, SERAC1, SERHL2, SETD9, SFXN1, SFXN2, SFXN3, SFXN4, SFXN5, SHMT2, SIRT3, SIRT4, SIRT5, SLC25A1, SLC25A10, SLC25A11, SLC25A12, SLC25A13, SLC25A14, SLC25A15, SLC25A16, SLC25A18, SLC25A19, SLC25A20, SLC25A21, SLC25A22, SLC25A23, SLC25A25, SLC25A27, SLC25A28, SLC25A29, SLC25A3, SLC25A30, SLC25A31, SLC25A32, SLC25A33, SLC25A34, SLC25A35, SLC25A36, SLC25A37, SLC25A38, SLC25A39, SLC25A4, SLC25A40, SLC25A41, SLC25A42, SLC25A43, SLC25A44, SLC25A45, SLC25A46, SLC25A47, SLC25A48, SLC25A5, SLC25A51, SLC25A52, SLC25A53, SLC25A6, SLC30A9, SLC8B1, SLIRP, SMIM20, SMIM8, SNAP29, SND1, SOD1, SPATA19, SPATA20, SPG7, SPHK2, SPHKAP, SPIRE1, SPR, SPRYD4, SPTLC2, SQOR, STAR, STARD7, STOM, STOML2, STX17, STYXL1, SUCLA2, SUCLG1, SUCLG2, SUGCT, SUOX, SUPV3L1, SYNJ2BP, TACO1, TAFAZZIN, TARS2, TCAIM, TDRKH, TEFM, TFAM, TFB1M, TFB2M, THEM4, THEM5, THG1L, THNSL1, TIMCC, TIMM10, TIMM10B, TIMM13, TIMM17A, TIMM17B, TIMM21, TIMM23, TIMM29, TIMM44, TIMM50, TIMM8A, TIMM8B, TIMM9, TIMMDC1, TK2, TMEM11, TMEM126A, TMEM126B, TMEM143, TMEM177, TMEM186, TMEM205, TMEM65, TMEM70, TMLHE, TOMM20, TOMM20L, TOMM22, TOMM34, TOMM40, TOMM40L, TOMM5, TOMM6, TOMM7, TOMM70, TOP1MT, TRAP1, TRIAP1, TRIT1, TRMT1, TRMT10C, TRMT2B, TRMT5, TRMT61B, TRMU, TRNT1, TRUB2, TSFM, TSPO, TST, TSTD1, TTC19, TUFM, TWNK, TXN2, TXNRD1, TXNRD2, UCP1, UCP2, UCP3, UNG, UQCC1, UQCC2, UQCC3, UQCC4, UQCR10, UQCR11, UQCRB, UQCRC1, UQCRC2, UQCRFS1, UQCRH, UQCRQ, USP30, VDAC1, VDAC2, VDAC3, VPS13D, VWA8, WARS2, XPNPEP3, YARS2, YBEY, YME1L1, YRDC
Column: 41598_2025_11097_MOESM5_ESM.xlsx-A_Human_MitoCarta3_0-Unnamed_14

Genes (1398): ABCA1, ABCA7, ABCC6, ABCC8, ABCD1, ABCD4, ABCG1, ABL1, ACBD3, ACE, ACER1, ACER3, ACP1, ACSF3, ACSL3, ACSL4, ACTA1, ACTB, ACTC1, ACTG1, ADAMTS13, ADAMTSL1, ADCYAP1, ADCYAP1R1, ADIPOQ, ADRB2, AFG3L2, AGER, AGPAT1, AGPAT2, AGR2, AGR3, AGRN, AGT, AGTR1, AHCYL1, AIFM1, AIMP1, AKAP6, AKAP9, AKR1B1, AKT1, ALB, ALDH3A2, ALG1, ALG11, ALG13, ALG14, ALG2, ALOX15, ALOX5, ALPL, ALPP, AMFR, ANK1, ANK2, ANKLE2, ANKS4B, ANKZF1, ANXA2, ANXA5, APAF1, APEX1, APOA1, APOB, APOE, APP, AQP11, ARF1, ARFGAP2, ARL6IP1, ARL6IP5, ARRB1, ARSA, ARSH, ASL, ASPH, ATF1, ATF2, ATF3, ATF4, ATF6, ATF6B, ATG10, ATG14, ATG7, ATG9A, ATL1, ATL2, ATL3, ATM, ATP13A1, ATP13A2, ATP1A1, ATP1A3, ATP2A1, ATP2A2, ATP2A3, ATP2C1, ATP5MK, ATP7A, ATR, ATXN2, ATXN2L, ATXN3, AUP1, AVP, B2M, BACE1, BAD, BAG3, BAG6, BAK1, BAX, BBC3, BCAP29, BCAP31, BCHE, BCL2, BCL2L1, BCL2L10, BCL2L11, BDNF, BECN1, BET1, BFAR, BGLAP, BHLHA15, BID, BIRC2, BLZF1, BMP2, BNIP1, BOK, BRAF, BRCA1, BRCA2, BRSK2, BSCL2, BSG, BTRC, C1R, C1S, C2CD2L, C3orf52, C6orf120, C9orf72, CACNA1A, CACNA1C, CACNA1S, CALHM1, CALM1, CALM2, CALM3, CALR, CALR3, CALU, CAMK2A, CAMK2D, CAMK2G, CAMLG, CANT1, CANX, CAPN2, CAPN3, CARD14, CASC3, CASP1, CASP12, CASP2, CASP3, CASP4, CASP7, CASP8, CASP9, CASQ1, CASQ2, CASR, CAST, CAT, CAV1, CAV3, CBY1, CCDC47, CCDC88A, CCDC88B, CCK, CCL2, CCL4, CCN2, CCND1, CD36, CD4, CD59, CD74, CDC42, CDH1, CDH2, CDIPT, CDK1, CDK2, CDK5, CDK5RAP3, CDKAL1, CDKN1A, CDKN1B, CDKN2A, CDKN3, CEBPB, CERS6, CERT1, CES1, CFLAR, CFTR, CGRRF1, CHAC1, CHAT, CHEK1, CHERP, CHP1, CHRM3, CHRNE, CIRBP, CISD2, CKAP4, CLCC1, CLCN1, CLGN, CLN3, CLN5, CLN6, CLN8, CLU, CNIH4, CNR1, COL13A1, COL1A1, COL2A1, COL4A1, COL7A1, COLGALT1, COMP, COMT, COPA, COPB1, COPB2, COPE, COPG1, COPS5, CP, CPQ, CPT2, CR1, CRAT, CREB1, CREB3, CREB3L1, CREB3L2, CREB3L3, CREB3L4, CREBBP, CREBRF, CREBZF, CRH, CRHR1, CRHR2, CRP, CRYAB, CSNK2A1, CSTB, CTH, CTNNB1, CTSB, CTSD, CUL3, CXCL8, CYB5A, CYB5R3, CYB5R4, CYBA, CYBB, CYCS, CYP17A1, CYP19A1, CYP1A1, CYP1A2, CYP1B1, CYP21A2, CYP2A6, CYP2B6, CYP2C19, CYP2C9, CYP2D6, CYP2E1, CYP3A4, CYP51A1, DAB2IP, DAD1, DAPK1, DAXX, DBH, DCSTAMP, DDHD1, DDIT3, DDOST, DDRGK1, DDX3X, DEGS1, DELE1, DERL1, DERL2, DERL3, DES, DGAT1, DGAT2, DHCR24, DHCR7, DHDDS, DHX36, DICER1, DLAT, DLD, DLG1, DMD, DMPK, DNAH8, DNAJA1, DNAJB1, DNAJB11, DNAJB12, DNAJB14, DNAJB2, DNAJB9, DNAJC10, DNAJC18, DNAJC3, DNM1L, DPAGT1, DPM1, DPM2, DPM3, DRD1, DRD2, DSP, DSPP, DST, DUOXA1, DUSP19, DYNC1H1, DYRK1A, DYSF, E2F1, EBP, ECPAS, EDEM1, EDEM2, EDEM3, EDN1, EEF1A1, EEF1B2, EEF1D, EEF2, EGF, EGFR, EGR1, EIF2AK1, EIF2AK2, EIF2AK3, EIF2AK4, EIF2B1, EIF2B5, EIF2S1, EIF4E, EIF4G1, EIF5A, ELAVL1, ELAVL4, ELN, ELOVL1, ELOVL2, ELOVL3, ELOVL4, ELOVL5, ELOVL7, EMC1, EMC10, EMC2, EMC3, EMC4, EMC6, EMC7, EMC8, EMC9, EMD, ENPP1, ENTPD5, EOGT, EP300, EPAS1, EPHX1, EPM2A, EPO, ERAP1, ERAP2, ERBB2, ERGIC2, ERGIC3, ERLEC1, ERLIN1, ERLIN2, ERMARD, ERMP1, ERN1, ERN2, ERO1A, ERO1B, ERP27, ERP29, ERP44, ESR1, ESYT1, ESYT2, EXT1, EZH2, F10, F2, F3, F5, F7, F8, F9, FAAH, FAF1, FAF2, FAM120A, FAM8A1, FANCD2, FAS, FASLG, FBN1, FBXO17, FBXO2, FBXO27, FBXO44, FBXO6, FCGR2B, FGF2, FGF21, FGFR3, FGFR4, FICD, FITM2, FKBP10, FKBP14, FKBP1A, FKBP1B, FKBP4, FKBP5, FKRP, FLNB, FLOT1, FLT3, FMR1, FN1, FOS, FOXO1, FOXO3, FOXRED2, FURIN, FUS, G3BP1, G3BP2, G6PC1, G6PC2, G6PC3, G6PD, GABARAP, GABARAPL1, GABARAPL2, GABRA1, GADD45A, GANAB, GAPDH, GATA1, GBA1, GBA2, GBF1, GCH1, GCLC, GDF15, GET1, GET3, GET4, GFAP, GFPT1, GH1, GHRL, GJA1, GLA, GLUD1, GOLGA2, GOLGB1, GOLPH3, GORASP1, GORASP2, GOSR1, GOSR2, GPAA1, GPAT3, GPER1, GPI, GPR37, GPX1, GPX7, GPX8, GRAMD1A, GRAMD1B, GRIA1, GRIN1, GRIN2A, GRIN2B, GRINA, GRP, GSK3B, GSR, GSTM1, GSTP1, GTF2I, H2AX, H6PD, HACD2, HACD3, HACE1, HACL2, HADHB, HAX1, HCRT, HDAC6, HERPUD1, HERPUD2, HFE, HGSNAT, HIF1A, HLA-A, HLA-B, HLA-C, HLA-DPB1, HLA-DRA, HLA-DRB1, HLA-G, HM13, HMGB1, HMGCLL1, HMGCR, HMOX1, HMOX2, HNF4A, HNRNPK, HNRNPU, HP, HRAS, HRC, HSD11B1, HSD11B2, HSD17B10, HSD17B12, HSF1, HSP90AA1, HSP90AB1, HSP90B1, HSPA13, HSPA1A, HSPA1B, HSPA1L, HSPA2, HSPA4, HSPA5, HSPA6, HSPA8, HSPA9, HSPB1, HSPD1, HSPG2, HTR1A, HTR2A, HTR3A, HTRA2, HTT, HUWE1, HYOU1, IAPP, ICAM1, ICMT, IER3IP1, IFNG, IGF1, IGF1R, IGF2BP1, IKBKG, IL10, IL15RA, IL18, IL1A, IL1B, IL1RN, IL2, IL6, INPP5K, INS, INSIG1, INSIG2, INSR, ITGB1, ITPR1, ITPR2, ITPR3, JAGN1, JAK2, JKAMP, JPH1, JPH2, JPH3, JPH4, JSRP1, JUN, KCNA2, KCNB1, KCNE1, KCNE2, KCNH2, KCNIP4, KCNJ11, KCNJ2, KCNJ5, KCNMA1, KCNN4, KCNQ1, KCNQ2, KDELR1, KDELR2, KDELR3, KDR, KDSR, KEAP1, KIF1C, KL, KMT2B, KNG1, KPNA2, KPNB1, KRAS, KRT8, KRTCAP2, KTN1, LACC1, LAMA2, LAMP1, LAMP2, LBR, LDHA, LDLR, LEP, LGALS1, LGALS3, LGI4, LIN28A, LIPC, LMAN1, LMAN1L, LMAN2, LMBRD1, LMNA, LMNB1, LNPK, LONP1, LPCAT1, LPCAT3, LPL, LRIT3, LRP2, LRP6, LRPAP1, LRRC59, LRRK2, LSG1, MAGEA3, MAN1A1, MAN1B1, MAN2B1, MANF, MAOA, MAOB, MAP1LC3A, MAP1LC3B, MAP2K1, MAP2K3, MAP2K4, MAP2K6, MAP2K7, MAP3K5, MAP3K7, MAPK1, MAPK10, MAPK13, MAPK14, MAPK3, MAPK8, MAPK8IP1, MAPK9, MAPKAP1, MAPKAPK2, MAPT, MARCHF6, MARCKS, MATN3, MBTPS1, MBTPS2, MCFD2, MCL1, MDM2, MECP2, MEF2A, MEF2C, MET, MFN2, MGAT2, MGST1, MIA2, MIA3, MICA, MICB, MLEC, MMGT1, MMP2, MMP9, MOGS, MOSPD2, MPO, MPPE1, MR1, MSRA, MSRB1, MSRB3, MTDH, MTHFR, MTOR, MTTP, MUC1, MUC5AC, MX1, MYC, MYDGF, MYH6, MYH7, MYLK, MYO9A, MYOC, MYRF, MZB1, NACA, NAGLU, NAPA, NAT8, NBAS, NCCRP1, NCK1, NCK2, NCLN, NCSTN, NDRG1, NDUFS4, NDUFS8, NF1, NFE2L1, NFE2L2, NFKB1, NGF, NGLY1, NHLRC1, NIBAN1, NLRP1, NLRP3, NOD2, NOL3, NOS1, NOS1AP, NOS2, NOS3, NOTCH1, NOTCH2, NOTCH3, NOX4, NOX5, NPC1, NPC2, NPLOC4, NPM1, NPPA, NPPB, NPY, NQO1, NR1H2, NR1H3, NR3C1, NR3C2, NR4A1, NRAS, NRBF2, NRG1, NSDHL, NSF, NSFL1C, NUP210, NUPR1, OLR1, OMA1, OPA1, OPRD1, OPRM1, ORAI1, ORMDL3, OS9, OSBP, OSBPL3, OSBPL8, OXSR1, OXT, OXTR, P3H1, P3H4, P4HB, P4HTM, PABPC1, PACS2, PALS1, PARG, PARK7, PARP1, PARP16, PCK1, PCNA, PCSK6, PCSK9, PDCD6, PDE5A, PDHA1, PDHB, PDIA2, PDIA3, PDIA4, PDIA5, PDIA6, PDLIM1, PDX1, PDZD8, PEF1, PEMT, PEX11B, PGRMC1, PIEZO1, PIGA, PIGB, PIGBOS1, PIGC, PIGH, PIGK, PIGN, PIGS, PIGT, PIK3C3, PIK3CA, PIK3CG, PIK3R1, PIK3R2, PINK1, PITPNB, PITPNM1, PKD1, PKD2, PKM, PKP2, PLA2G4A, PLA2G4C, PLA2G6, PLCG1, PLD3, PLEKHF2, PLG, PLN, PLOD1, PLOD2, PLOD3, PLP1, PLPP3, PMAIP1, PMEL, PML, PMM2, PNKD, PNPLA6, POFUT1, POGLUT2, POMC, POMP, POMT1, POMT2, PON1, PON2, POP1, POR, PPARA, PPARG, PPARGC1A, PPIA, PPIB, PPIF, PPM1L, PPP1CA, PPP1R15A, PPP1R15B, PPP2CB, PPP3CA, PRDX1, PRDX2, PRDX3, PRDX4, PRDX5, PRDX6, PREB, PREP, PRKAA1, PRKAA2, PRKAB1, PRKCA, PRKCD, PRKCQ, PRKCSH, PRKD1, PRKDC, PRKN, PRKRA, PRL, PRNP, PROC, PROS1, PSEN1, PSEN2, PSENEN, PSMA7, PSMC6, PSMD2, PTEN, PTGIS, PTGS1, PTGS2, PTK2, PTP4A1, PTPA, PTPN1, PTPN11, PTPN2, PTPRC, PURA, PXN, QDPR, QRICH1, RAB10, RAB18, RAB1A, RAB1B, RAB2A, RAB3GAP1, RAB6A, RAC1, RACK1, RAF1, RAP1GDS1, RARA, RASGRF1, RASGRF2, RCN1, RCN2, RCN3, REEP1, REEP4, REEP5, RELA, RER1, RET, RETREG1, RFT1, RHBDD1, RHBDD2, RHOA, RIC3, RINT1, RMP64, RNF103, RNF121, RNF13, RNF139, RNF175, RNF183, RNF185, RNF186, RNF19B, RNF5, RNFT1, RNFT2, ROCK1, RORA, RPA1, RPE65, RPL10, RPLP0, RPN1, RPN2, RPS27A, RPS3, RPS6, RPS6KA3, RPTOR, RRBP1, RSAD2, RTN1, RTN2, RTN3, RTN4, RUVBL2, RYR1, RYR2, RYR3, S100A1, S100A9, SACM1L, SAMD8, SAR1A, SAR1B, SCAMP5, SCAP, SCAPER, SCARA3, SCD, SCFD1, SCN10A, SCN1A, SCN5A, SCP2, SCYL1, SDF2L1, SDHA, SDHB, SEC11A, SEC13, SEC16A, SEC22A, SEC22B, SEC22C, SEC23A, SEC23B, SEC23IP, SEC24A, SEC24B, SEC24C, SEC24D, SEC31A, SEC31B, SEC61A1, SEC61B, SEC61G, SEC62, SEC63, SEL1L, SEL1L2, SELENOF, SELENOK, SELENON, SELENOS, SELENOT, SELP, SERINC3, SERP1, SERP2, SERPINA1, SERPINA2, SERPINC1, SERPINE1, SERPINH1, SERPINI1, SESN2, SET, SETD2, SFTPC, SGF29, SGK1, SGPP1, SGPP2, SGSH, SGTA, SGTB, SHC1, SHH, SHISA5, SI, SIGMAR1, SIL1, SIRT1, SIRT2, SIRT3, SLC1A1, SLC25A1, SLC27A2, SLC2A1, SLC2A4, SLC35B1, SLC37A1, SLC37A4, SLC39A14, SLC39A7, SLC4A1, SLC6A1, SLC6A4, SLC8A1, SLC8A3, SLC9A1, SLN, SMN1, SMPD1, SMPD2, SMPD4, SNAP25, SNCA, SNTA1, SOAT1, SOAT2, SOD1, SOD2, SOD3, SORL1, SORT1, SP1, SPAG5, SPAST, SPCS2, SPP1, SPTLC1, SQSTM1, SRC, SREBF1, SREBF2, SRI, SRL, SRP14, SRP54, SRP68, SRP72, SRPRA, SRPRB, SRPX, SSR1, SSR2, SSR3, SSR4, STARD3, STARD3NL, STARD5, STAT1, STAT3, STAU1, STC2, STEEP1, STIM1, STIM2, STING1, STIP1, STK25, STK39, STT3A, STT3B, STUB1, STX17, STX18, STX5, STXBP1, SUMF2, SURF4, SVIP, SYNCRIP, SYT2, SYVN1, TANGO2, TAOK3, TAP1, TAP2, TAPBP, TAPBPL, TARDBP, TBL2, TBXAS1, TECR, TECRL, TERT, TESPA1, TEX2, TEX264, TF, TFEB, TFG, TFRC, TG, TGFA, TGFB1, TGFBR1, TGM2, TH, THBS1, THBS4, TIA1, TIAL1, TJP1, TLR2, TLR3, TLR4, TLR7, TLR9, TM7SF2, TMBIM6, TMCC1, TMCO1, TMED1, TMED10, TMED2, TMED4, TMED7, TMED9, TMEM117, TMEM129, TMEM208, TMEM214, TMEM259, TMEM33, TMEM43, TMEM67, TMTC3, TMTC4, TMUB1, TMUB2, TMX1, TMX2, TMX3, TNF, TNFRSF10B, TNFRSF1A, TNFSF10, TOR1A, TOR1AIP1, TOR1AIP2, TOR1B, TP53, TPM1, TRA, TRAF2, TRAF6, TRAM1, TRAM2, TRAP1, TRAPPC11, TRAPPC12, TRAPPC2, TRAPPC3, TRAPPC4, TRAPPC5, TRAPPC9, TRDN, TREM2, TRIB3, TRIM13, TRIM25, TRIP11, TRPA1, TRPC1, TRPM2, TRPM4, TRPM8, TRPV1, TRPV4, TSC1, TSPO, TTC23L, TTF2, TTN, TTR, TUSC3, TXN, TXNDC12, TXNDC5, TXNIP, TXNRD1, TYR, UBA5, UBA52, UBAC2, UBB, UBC, UBE2D1, UBE2D2, UBE2D3, UBE2G2, UBE2J1, UBE2J2, UBE2K, UBE2N, UBE4A, UBE4B, UBL4A, UBQLN1, UBQLN2, UBQLN4, UBXN1, UBXN10, UBXN2B, UBXN4, UBXN6, UBXN8, UCHL1, UCP2, UFC1, UFD1, UFL1, UFM1, UGGT1, UGGT2, UGT1A1, UGT1A10, UGT1A3, UGT1A4, UGT1A5, UGT1A6, UGT1A7, UGT1A8, UGT1A9, ULBP1, UMOD, UNC93B1, UQCRFS1, USE1, USO1, USP13, USP14, USP19, USP25, USP9X, UVRAG, VAMP1, VAMP7, VAPA, VAPB, VCAM1, VCL, VCP, VCPIP1, VDAC1, VDR, VEGFA, VHL, VIM, VKORC1, VKORC1L1, VMA12, VMA21, VMP1, VPS33A, VRK2, VWF, WDR83OS, WFS1, WWOX, XBP1, XDH, XIAP, YBX1, YIF1A, YIF1B, YIPF5, YKT6, YOD1, YTHDF2, YWHAE, YWHAZ, YY1, ZC3H12A, ZDHHC4, ZDHHC6, ZFAND2B, ZFYVE1, ZFYVE27, ZMPSTE24, ZW10
Column: 41598_2025_11097_MOESM6_ESM.csv--Table_S6_Mitochondria-related_genes_in_the_molecular_signatures_database

Paper: PMC12332012
